Paper: PMC5513023
Gene lists read by software from the paper's tables and supplementary files (Rummagene). Names were converted to human gene symbols, whatever the organism studied; row order is not kept.

Column: 12903_2017_Article_407.nxml--Unnamed_3
Caption: missense mutations was seventeen. There were missense point mutations at the 10, 65, 103, **2**  Transversion of amino acid due to missense mutations according to codonsAmino acidGGCGTCAATAGTGCAATCGCGGATGTTGTGATTGAAAAG
Genes (10): GCG GGT1 SERPINA1 ATM GLYAT MPG GAA AGT GCA GGCT
